Gene lists read by software from the paper's tables and supplementary files (Rummagene). Names were converted to human gene symbols, whatever the organism studied; row order is not kept.

Genes (5): IL10, IL6, ISLR, VEGFA, VEGFB
Column: fbioe-13-1551791.nxml-TABLE_1-CD90

Paper: PMC11896994
